Paper: PMC7529464
Source: Rummagene, which extracts columns of genes from supplementary tables. Genes are given as human symbols even where the study used another organism, and not in the table's order.

Column: elife-59686-data1.xlsx-KO_up_vs_WT_q05genes-NDRG1
Caption: Source data RNAseq_HCT116_HCT116 NCLX KO
Genes (941): FEZ1 PARD3 CIMIP2C IL1RAP MYRF RREB1 SLC2A1 SLC6A6 PLPP5 PAPSS2 ABCA3 WASF2 NR4A1 MATCAP1 GARIN5A WNT6 SLC35E1 ZFYVE28 CLMN TRIM8 CXCL8 OSGIN1 PDE2A CDK10 HSPG2 ELF3 TLNRD1 TMEM144 TMEM44 RCOR2 BTNL9 BAIAP2L1 PCK2 ROBO3 SIAH2 TINAGL1 SMAD3 MYO1E CORO2A AP2B1 ZNF865 IL11RA ENDOD1 ACTG1 ARSK EMP1 MSL1 EEIG1 MIMS1 SAT1 RNF215 TMEM65 TNFSF12 POM121 ATF3 SLC38A2 HES1 DHRS3 TTLL3 LRP10 PTPRF PER1 LPP BRWD3 ZFAND3 MNMIP1 DEPTOR SPG7 TEF BCL3 RIMKLA KDM6B BNIP3 SEL1L3 SIPA1L2 KIAA2013 FOXC1 GRB7 CLDN7 ZNF337 EHD2 FOSL2 GLRX FAM3C CFAP96 NFIL3 TUBA1A FHL2 JDP2 ADAM17 CPA4 YPEL5 DNAJB9 CTBS EGR3 ZNF395 NEIL1 ZFYVE1 SEMA7A AKAP12 RRAS ACTR1B EGFR WAC SLC9A7 TMC8 TFCP2L1 RAB20 VEGFA USP11 PHF3 TOX2 GPRC5A PPP2R5B SH2B3 UXS1 NGLY1 ADSS1 ANKRD11 HPCAL4 KLHL24 GLG1 RUNDC3B FAM8A1 RNF214 GADD45A GJA3 TMOD1 IZUMO4 NLRP1 GPC2 PTCHD4 EMID1 PDGFA IRX3 MYO1D GTPBP1 DNAJB2 PEAR1 PDE9A PDLIM2 DUSP4 JARID2 MXD1 DLG4 CDC42BPG SLC23A2 P4HA1 PLOD2 DENND5A RAB3A PTPRU STK39 PDCD4 PARD6B H1-0 ATF4 PIP5KL1 RPL3 SUN2 FAM227B KIFC3 SGSM2 POFUT4 NFATC4 PAQR7 PATJ GPR107 PXDC1 ZNF16 TMEM158 CCDC50 ARHGAP29 ARG2 WNT16 GAPDH PTPN12 NGFR STX1A NBEA DKK1 SLC1A1 SMIM14 PPP1R13L DOCK3 TIAM1 NAMPT ATP1A1 EGLN1 OVOL1 CSPG5 ERCC1 ZNF217 SLC4A7 ITGA3 RYBP AP1G2 KRT15 OPTN EGLN3 ARHGEF17 SOX13 TMCC2 SLC5A3 DEPP1 CBX7 SLC45A3 IER2 SLCO4A1 WTIP TMEM263 ZNF496 RELB ZFAND1 BCL6 TMC6 ATP11A C1R WSB1 KLF12 GSE1 CLK3 PPFIA4 KRT18 MICAL1 HIVEP3 ASAP1 SCX CD164L2 CDCP1 LAT2 FAM110C MAFG TTC3 INPP4B GJB3 PAQR6 AMN1 TTC17 LMO7 RETREG3 GAD1 TNFAIP8 PNRC1 FRK ZKSCAN1 FBXO46 SULT4A1 TGFA SNX9 ATP9A SOCS3 ERCC5 MAP1B NOL3 RSPH3 SPTSSB GADD45B SERPINA5 PLXNA3 STAT6 FOS SUN1 ADAM19 TRMT10B NF1 EEF1AKMT3 PDGFB LMTK1 SEC63 ATG12 CACNB3 PPP1R15A CRACDL TAX1BP1 ITGB4 ITGA7 PLD3 ENO1 COL27A1 GPI PDLIM5 PMEPA1 TRIB3 NKX2-1 WFDC3 PHC2 RSBN1 TUBB2A HECA PNISR ARHGEF2 CAMK2N1 PGGHG LDHA FANK1 CRIP2 BNIP3L COL9A3 INSIG2 RAC2 CST6 ZNF770 FNBP1 SERPINB1 NTN1 AREG RALB AK4 DBP NR1D2 HBEGF AGPAT4 UBALD2 RIC1 PDK1 CDK19 CADM4 CTDSP2 MT-CO1 NFATC2 UPP1 CDK5R2 PTAFR ARTN AP1S3 TMSB10 FAM162A PITPNC1 ABTB1 RGS10 GPR153 WDR54 SLC25A36 SYT12 RHBDF2 ITPRIP MT1X CFAP97 RET C2orf72 ARL4C S100A10 CDKN2D SETDB1 GDPGP1 GBE1 MT-ND5 TMEM39A SLC75A1 PLOD1 FAM43A CSRP2 HID1 SLC7A11 NR1D1 KCMF1 DUSP1 SOWAHC CHST15 CNOT6L USP34 MAP3K12 PICALM FOXD1 SYTL3 PDGFC TNFRSF1A PANX2 ASNS ITPKA DDIT4 SORL1 RRAGD FXYD6 CDK5RAP3 TICAM1 NPNT AADAC MT2A DGKH KMT5C ACBD3 ADPRM TMEM45A MFHAS1 SMURF2 CASZ1 MAML2 EPS8 ATG16L2 DDX50 NR4A2 ANO6 IDS KLF2 ALDH2 KCNMB4 GDI1 CAMK1D KLF4 RUSF1 CHRNB1 TMTC2 SMARCA1 ST6GALNAC2 VAPB WDR55 CDC42EP1 TNFRSF21 MXI1 P4HA2 HBP1 FOXP1 CDH1 TNFRSF11A ANGPTL4 TMEM59 RNMT MAPRE3 VASP ELFN2 INPP1 PELI2 YIPF3 VGLL4 ERN1 DENND3 PRRG1 MAPK8IP3 LDLR UBE2H RELA IGFBP3 CXCR4 TTC9 PHC3 NOL4L CHD3 ZNF558 ANKRA2 COL6A1 SLC25A37 RERE TRNP1 ENO2 DYNC1I2 EPAS1 PLEK2 CLASP1 COL7A1 SHC2 INSR TMEM42 ELK3 TMEM59L GCAT ZFP14 SSH1 MLXIPL PHF10 PHLDA1 IRS2 SPEG ONECUT3 BAIAP3 TNIP1 AIP ST3GAL1 SPRY2 PLAUR OSBPL10 GPR161 LEMD1 PAQR8 TEX19 SRGAP3 ARHGEF3 RNF217 PABPC1L NGEF QSOX1 DUSP2 IER5L TTC19 MZF1 KLF7 HSD17B1 MIDN SERTAD1 KREMEN2 ASPH IFRD1 FLNA AFAP1L1 ID3 EHBP1L1 PPP1R3B EEF2 HOXB9 SLC7A1 ATP6V1C2 DST DNTTIP1 BCAR3 KRT13 GABARAPL1 CHD2 LAMC1 DARS1 LRRC75B ERICH2 PLEKHO1 PIM1 CRYL1 TSC22D3 GALE ABCC3 FOSB ITGB1 GAB2 GIPR ARRDC3 TES PFKP BTBD2 GDF15 NARF ZC3H6 ADAM9 HELZ2 BTG1 UGGT2 STK40 TMEM8B SLC17A9 NES ZNF292 HIVEP2 CFAP251 DCAF16 ING2 PAM ABI2 KIF5C GPATCH2L GSN SLC16A6 TIMP2 ZMYM2 LOXL2 HMOX1 ZCCHC7 GSDMB IRF2BPL CIB1 MAP1LC3B RBPMS HIP1 IL27RA AOPEP LRATD2 ERO1A MACF1 TRIM9 TIPARP LAMC2 ZNF354A TBC1D16 TNFRSF12A DUSP6 CEBPB AHNAK2 TNFRSF10D HPCAL1 RGS9 ZBTB4 EEPD1 KCNN4 RSF1 PLEKHG1 H6PD SEC61G PRSS22 CEMIP SEMA3B KIFC2 STK32C TRIB1 GPT2 SH2D3A MPRIP KDM7A SPHK1 MCL1 PFKFB4 RNF145 ZNF264 CD40 AKAP13 CNTNAP3B MSANTD3 DIP2A TMF1 ANO9 CCN1 LAMB3 KPNA5 OLFM1 UTRN VCAN LNPK NEBL SNAI1 PEDS1 YPEL2 FGFR1 CREBRF FLNB WDFY1 AFF4 HIPK2 DUSP5 CBX4 ARL8A OSMR NOP53 APOBEC3G IRF3 MYO6 NAT16 SMYD3 MMP24OS KLF6 POC1B FCHSD1 PBX3 GRK5 GOLGA8A DRAM2 LYPD3 CD59 MT-ND6 ANKRD12 H2BC5 JUNB APOBEC3D MT1F SPINT1 ITGA2 WASHC1 TMEM74B KDM3A KIAA0040 NUDT14 SKIL PGM2L1 PXN FOSL1 SERPING1 RNF213 SENP7 BMP4 PIM3 DGKD MKNK2 ELL WWTR1 CEP70 SEMA4B LGALS1 MOB3C IDH2 CRELD1 TRPT1 LMAN1 IL11 PCNX1 EPHA2 KLF10 MTHFD1L ELL2 CAPN12 IRF2BP2 COL13A1 VSIR PRKAA2 C8orf58 GAA TMEM39B GOLGA8B SYT1 CHAC1 DYNC2I1 ALDOA ZBTB25 KDM4B TSPAN31 ASAP2 MBP CCNJL PTPRH PAN2 CIC ARRDC4 ZNF160 SLC2A3 UBXN7 RALGDS SERPINE1 ARID3A SH3GLB1 CLIP2 ZFAND5 ERMP1 WWC2 BICDL2 BFSP1 RFTN1 MIDEAS KRT19 HK2 TFE3 TSPAN14 ZNF503 EIF4A2 GJB2 PMAIP1 ANKRD10 CCNG2 NAP1L1 MAGI1 SEC14L2 SERPINE2 THSD4 MET UGCG FEM1C ZNF469 KMT2C ARFGEF3 GLI2 PSAP ISG20 ADGRG6 REC8 BHLHE40 ESPN PADI2 DYNC1H1 IL17RD PTMS HERPUD1 HK1 ERRFI1 TMCC1 PLEKHA4 LPIN1 PPFIBP1 SERPINB9 BRSK1 F3 ZNF511 RGL3 CAPRIN2 MRPS6 TNIK COL1A1 MYOM1 FN1 PLEKHA2 KIAA1191 ARHGEF9 SEC14L1 LMO2 STX16 LIMCH1 TXNRD1 SESN2 ZFP36L1 MAFF CAPS2 ARHGAP45 RLF SERTAD2 MAFK ZNF419 EIF1 SOX4 FBXO42 SNTB1 SPRYD7 CSRNP1 ZSWIM4 EHBP1 ANKRD37 IGF2BP3 CCNI PLIN2 HILPDA ITGB5 KCNK6 LAMA5 AHNAK SYDE1 TAF1D ZBTB10 TOP2B B4GALT6 CCDC68 RAB6B SCAPER ANKZF1 PJA2 ID2 PRKCSH MRC2 SLC20A1 RUNX1 SIRT5 APP ELP2 STK36 FAM107B ARLN PCOLCE2 PGK1 EGR1 DRAXIN WDR45B CDKN2B ITGA6 PRAG1 STK17A ARK2C CEBPG STC2 FAM89B SCG2 BRSK2 SEMA3A BAZ2B CCN2 ENO3 DEGS2 C14orf132 ACAP1 MINDY2 CLDND1 RNF24 PLK2 RAB11FIP1 SH3TC1 EGR2 IGF2BP2 IL4R ALDOC CTTNBP2NL SLC45A1 CD44 FYN ARL5B EFR3B YEATS2 RARA SLC29A4 SDC4 VMP1 ANTXR2 HELZ POFUT2 NR2F1 SYT17 RIOK3 ING1 NCOR2 SHB CA12 LRRFIP1 MAOB KCTD11 KAT6B NAB2 ATP8B3 SPNS2 CCDC88C KBTBD2 PHF21A CD33 LPIN3 EPS8L1 SAFB2 ZNF143 CREB5 RBPJ KDM5C UACA TRIB2 PDZD7 NOTUM FHL1 PAG1 DDIT3 PRKCI OPN3 DDIT4L S100A6 PPP2R2A GALNT18 YY1AP1 PAQR5 PLK3 CTSB IMMP2L MBNL2 EPS15 FAM216A APLP1 LRP1 DCBLD1 PKD1 JUN MOB3A PFKFB3 LRP5 PAPLN ADM TRAM2 NDRG4 ID1 TET1 ZNF674 NPAS2 SHOX2 GOLGA2 HDAC7 MEF2D NOTCH3 TLE6 TESMIN LAMB2

Column: elife-59686-data1.xlsx-KO_lo_vs_WT_q05genes-HSPE1
Caption: Source data RNAseq_HCT116_HCT116 NCLX KO
Genes (1226): GINS4 IMP4 DHCR7 SNF8 MRPL30 MRPL12 LIAT1 EIF4G1 EIF2B1 SUB1 NFKBIB EIF6 NT5C BANF1 BCLAF1 NAA50 UHRF1 TRAPPC4 RRM2 CDC25A POLR1B VMA12 TRMT61A MT-ND3 PSMD3 PSRC1 RBM12 EMG1 FUS NSMCE1 SDR39U1 NDUFAB1 NAGLU ZNHIT2 EMC10 ITPA TMEM203 MRPS10 PSMD1 TUSC2 DHX29 GLA ZNF544 DDX28 CDCA4 GMNN GPAM FKBP4 RANGAP1 RIOX1 H2AZ1 JMJD8 NDUFS7 CDC20 YME1L1 HNRNPL MRPS21 PPAT GSTK1 MAF1 SPATA33 GINS2 MRPS18C TOE1 PGP CTDNEP1 ROMO1 EIF1AX AMDHD2 SLC25A28 MRPL55 BZW2 PPCDC CAD ATOX1 TRPM2 CHAF1A UPF3B UQCC1 STMP1 NUDT16 FPGS CENPB CDCA5 GMFB SECTM1 COA3 MAPRE2 COX6A1 CCDC34 KLHDC4 PHB1 PA2G4 POC1A PDCD2 METTL1 SNRNP200 CTDSPL FAM174C ZWINT ATP5PB CCNF CFL2 COXFA4 NUP93 LSM1 TK1 SRPRB BORCS6 SSBP1 CEP55 ACOT7 DCTPP1 ZC3HAV1 EIF3B WDR6 RBM8A HMGB1 TRIAP1 PMVK CSRP1 RFK UBAP2L RANBP1 REX1BD ABCC2 BCAP31 DHX37 UBB COQ4 POLDIP2 ZNF576 ITPRIPL1 NDUFAF8 PDE12 ERVMER34-1 EIF2B3 ESS2 PPIA ATP5F1E CISD1 PFN1 E4F1 NCOA5 RNF185 MCRIP2 PPIL1 KLHL21 ZNF346 HIF1A CKS2 TIPIN MRPL57 PKMYT1 RPS19BP1 ARPC4 NSL1 SEPHS1 FUBP1 JPT1 DPM2 NOC2L HIBCH PSMB4 EPPK1 AKT1S1 FAM111A ISCU NDUFV1 FIBP NDC1 AP1B1 MCM10 ALDH9A1 RFC5 TUBB4B PRPF40A RPA2 GTF3C6 AMD1 TCTN3 EMC8 RRP36 SLC2A4RG ITGAE FGFBP1 ATAD3B NOP16 CYB561A3 UBTF HNF4A TMEM97 RCC1L IFT46 RBM38 IRF1 TRMT10C ECI2 CALM1 DDX56 CASP2 PIERCE1 PNO1 KLK6 DSTN UQCRFS1 MRPS23 ADCK2 MRPS16 GTF3C4 MYL6 NAXE RUSC1 OPA3 DBI RBM19 SCARA3 SUPT16H UMPS CYC1 PARPBP TIMCC TAOK2 ATP6V1D PARP12 KHDRBS1 ADIPOR2 MRPL11 ILF2 CCDC86 TMEM250 MRPL3 TMEM138 TIMM10 SF1 MVK TRA2A MICOS13 PRPF3 NFKB1 ANAPC11 MCM2 FAAP100 WRAP53 CD83 URB2 SYPL1 NUDT16L1 GGCT CDC25C ZDHHC14 CYB5A HYOU1 MOSPD3 SPCS1 HNRNPH2 AHSA1 HSD17B10 HCFC1 UFD1 AURKB NDUFS1 MRTFB NUDT5 LSM4 CCDC137 DEF8 RAB5IF PEX26 VPS33A UTP11 DDX23 SUPT4H1 SLC25A10 RER1 NOL9 C5orf22 THAP11 BYSL MRPL21 UTP14A PRMT5 TPX2 POLR2G SDF2L1 SRP14 HNRNPC AURKA CDK2AP2 TRMT2A WDCP SLC25A3 COX5A PSMD12 NDUFAF1 LAMTOR1 ERVK3-1 POMP MRPL46 CYCS LMNA MT-ND2 GATC EMC6 MSANTD4 DNAAF3 STRAP TMEM126B ATP5MF GRWD1 TPRKB TCHP SNU13 CCT5 TMEM201 MRPL40 SNRPE TSR1 MRPL15 EXOSC2 ANKEF1 LARS2 SLC25A19 MRPL43 LAMTOR2 TEDC2 VAMP3 FES MCAT NINJ1 DTYMK FTSJ3 UCK1 LRR1 EIF4E RUVBL2 GOT2 ANXA1 SERBP1 ALG3 TSSC4 GPX1 PARK7 EIF2B2 COMMD1 HEATR3 C1orf122 ABCC5 ASF1B UQCRQ IPO4 TRIM68 DRG1 GFM1 PUDP STARD7 TBC1D10B ZFP41 CRY1 MCM7 EEF2KMT FOXRED1 CCDC51 GEMIN6 NDUFB7 LRRC20 SNRPD1 EBP TMEM109 APEX2 ORC1 NFS1 COMTD1 XPO1 ATP5F1B CENPX AGTRAP ELAC2 POLR2J ZBTB45 PSMA4 COPS3 UTP15 SNAPC2 CALR TNRC6A COASY PCYT2 CLN3 RTCB DLGAP5 TRAPPC2L CENPO ENHO CCDC57 CHAF1B SLC46A1 TOMM70 PDCD6 TMEM177 TMPO TSR2 PPP2CA RAB26 RAN SH2B2 RPS6KA4 ZNF587B CLN6 SAC3D1 PRIM1 UROS HMGN2 NUDT1 GPS1 NSMCE4A HNRNPF ADSL PSMC5 TRAPPC3 CLPTM1 TATDN2 DHRS1 MCM6 CCNA2 CTNNBL1 ILKAP POLR2E THOP1 ADRM1 PSMB2 EIF2B4 SRM GINS1 GNPDA1 PRDX4 SLC25A46 MSH2 MAGEB2 CSTA ADAM15 KLK10 TSN FAM111B DCAF13 SIGMAR1 ISY1 UNG PYM1 MRPL24 MRPL41 NELFB RCN2 SRSF3 GTF3A CHLSN RNF34 ZNF488 UROD ATP5MC3 TSR3 BIRC5 KLK5 EIF3K YWHAH EIF5A POLA2 DAG1 MRPL49 NCLN PIP4K2C CTPS1 SLC38A12 EHMT1 MRPL20 YDJC NIPA2 MPHOSPH6 TOMM7 PUM3 HNRNPU HAUS1 RPUSD2 HNRNPAB ARHGDIA MRM2 GSTP1 PHB2 CDC37 NUCLEOLIN COMMD5 CSE1L CD320 CLUH ADORA1 VPS35 UBE2L3 LRRC14 OIP5 MFSD12 MRPS11 ATPSCKMT TELO2 ALG1 POLR2L DCXR PNP TIPE1 DYNLL1 VDAC3 MCRS1 ARMC6 MRPS34 FDFT1 LGALS3BP MLYCD PCLAF PRPF4 TCERG1 SAMM50 HSP90AA1 BCS1L HSPD1 ATIC WDR18 ANP32B SAP18 SACK1D AP5S1 DGCR6L PEX10 H2AX GRK6 ATP6V0D1 MRFAP1 NRIP1 NUBP2 POGK POLR3G HSPA4 ATP5MG MRPL44 MED31 LCLAT1 ARMC7 SRRM1 FIZ1 MBD3 RPUSD1 SHMT1 NOLC1 CFL1 PEF1 RPS6KB2 MRFAP1L1 LAMP1 TTK LSG1 MFN2 CTU2 HSPH1 LMNB1 HEYL USP14 CCDC127 AP2S1 ELOF1 RBP7 MRPS2 MCM4 ARHGEF39 EID2 ARF3 DDX6 INCENP PMPCA PPT1 CCNB1 G3BP1 VTI1A PAK2 NDUFB9 LSM7 GEMIN4 CINP SUMO3 COX8A PPIF TCP1 OTUB1 TRUB2 NICOL1 SCLY MRPS12 MIEF1 PRPS1 PSMD7 NDUFC2 NOP14 OAS3 HOXA9 ATAD2 NCDN YKT6 URM1 UQCC3 NDUFA11 NUP85 PRCC SNRPD2 GLRX5 CARS2 BLM SETD1B ZNF593 NAA10 BRMS1 EBNA1BP2 NPM1 ICMT LMNB2 TGS1 PRELID1 ZNF101 CHD4 ACP2 FAH NOP56 PSMG3 RBM14 ANKRD39 APEH AMMECR1 KIF20B SIVA1 SNX12 NSMCE2 EIF2S1 SLC27A5 LETM1 TXNL4A GPAA1 STEAP1 MRTO4 HNRNPA0 MARCKS CHERP DDX54 SNX17 RNF26 IPO9 DNTTIP2 KPNA2 COPS6 PTDSS1 THAP7 CIAPIN1 THEM6 TFIP11 SPR GPN1 KEAP1 AGPS MTDH COMMD8 ERH PSMD5 HYLS1 POLR3B NCOA4 MUL1 EXOSC5 SNX5 SEC61A1 GHITM ISOC2 PSMA5 MIS12 CIAO2A GAL UBE2N SNRPA DDX39A RRP1B CRELD2 MICOS10 NUP62 PPP1CA TTLL5 ETF1 EIF3G PRKAB1 CDK4 RSU1 PRMT2IP PINX1 HUS1 PPM1G TLCD1 TACC3 ERCC2 CHCHD2 TFRC FEN1 HACD3 AVEN CPSF2 DPH2 PRDX1 CTCF BCL2L12 AP2M1 VMA21 KLK7 SURF1 MRPL14 SMARCA2 ABCF2 EIF5B IDE RUVBL1 ATAD3A WWP2 PSMG1 RAE1 DCAF7 SCO1 EIF4EBP2 DYNC2I2 TIMM8B SRSF10 KAT14 C12orf43 HOXA10 USB1 NME1 NEDD8 RBM47 HCCS SKP1 CLSPN TPCN2 ISG15 TOMM40 SSRP1 EEF1AKMT1 SLC68A1 COX6B1 SF3B5 BRCA1 SLC16A14 TRIM28 EPN3 C19orf47 DHX15 WDR77 CREB3 RBM3 AAGAB UBE2D4 KIF14 NDUFB2 MMACHC NUP210 LFNG PGD OAZ1 GEMIN5 PUSL1 MTMR2 EME1 ACTR1A HDGF ATP5MJ IFT56 HINT2 RNASEH2A LAP3 DLD CBX3 NOC4L CCNQ RRP9 RRM1 VWA1 HNRNPDL PPIH C19orf53 TRMT112 POLR3K PSMD8 PSPC1 NUP214 DOHH POLE2 G6PC3 HNRNPM DEGS1 MITF SOD2 METTL13 TPRN BLOC1S1 CYB5B MAX SRRT CCNE1 C2CD2L POLE3 NDUFS5 TXN2 ALG5 MRPL22 SDSL SOD1 HMGN3 ATRAID ANAPC13 STMN1 DNM1L MAEA GAMT KIF4A SET SRSF8 DLAT NDUFA8 VPS25 ADCK1 APRT ANKRD52 DHCR24 PTTG1 NOP2 NPM3 TPRA1 RTRAF LYRM7 MAPKAP1 PTER PIN1 ZDHHC12 PSMD14 SDHA AURKAIP1 UQCR11 EMP2 HDGFL2 PSME3 GET3 TST DHX30 MYCBP CDK5RAP1 ANAPC7 NSFL1C SNAPC5 TIMM23 B4GALT7 POLD2 RNASEH2B NASP PARL BABAM1 PSMB1 RAMP1 WDR3 HNRNPH1 TTF2 SNRNP25 USP31 TARBP2 GLMP UBL4A ORC5 E2F2 IDH3B OGFOD1 CDK5 TMEM63A SCO2 SRSF2 ZNF142 CCT2 RUFY1 COPZ1 PSMD13 BOP1 NHP2 SAPCD2 ZMPSTE24 AIFM1 AIRIM TALDO1 FOXRED2 PSMD2 LRRC45 DDX49 CCDC167 SLC5A6 CCT8 SRSF6 POP1 VCP MGAT4B TACO1 MSRB1 RCCD1 PSMC3 HNRNPR HPS6 CENPV PTPMT1 FDXR XRCC6 DDX19A VAMP8 EIF4G2 CHMP1A ERCC6L DDIAS SFT2D2 FAF2 BAG1 CCND3 TRIM41 MON1A ORMDL2 THYN1 CCT7 DYNLL2 CBX2 ORC3 FDXACB1 EMC3 SHMT2 TSLIG3A RNF40 LAD1 VPS29 PSKH1 RAB7A HSP90AB1 COX4I1 API5 IMP3 HSDL2 SAP130 RRP7A COA7 CNDP2 ATMIN PAFAH1B3 SLC9A6 FANCA TIMM17A BAG2 WDR4 EIF4E2 POLR3H POP7 CYB561 SUCLG1 RNF141 MANEAL CENPM CNP SF3B4 DCTN1 SDR42E1 ZW10 KHSRP MRPS26 EEF1E1 PRPF38A MT-CO3 STK11 CPSF6 FDPS DUT AIMP2 TIMM8A ARFGAP2 RMND5B E2F1 RNF187 NSDHL MYG1 PUS1 DMKN TAB1 NLRC5 RNASEH1 ZFP36L2 ASRGL1 EVA1C SPRYD4 TMEM208 MEPCE SFPQ ZNF668 DNAJA1 DNAJC9 PDSS1 DNAJB1 KIF22 POP5 ATPAF1 TMEM70 PLK1 ZC3HC1 ELP6 MRPL28 CALB2 MRPL52 HMBS PSMB5 EI24 UBE2F PRPF19 CYB5R2 RAB5C RARS1 POLR1G TAF11 SNRPC CHPF FLII SAE1 TIGAR SH3RF2 NSUN5 NTHL1 SLC61A1 C19orf25 FUBP3 RABEPK POLR1A SPHK2 FARSB MRPL18 SFXN2 NDUFA2 PPIE PSMA2 SNRNP40 IVD BUB3 NAA38 PHF5A CCDC124 UQCR10 PSMC4 NDC80 TPGS2 LIN7C QDPR FSAF1 DNAJB6 NDUFA9 NDUFA10 MRPS7 UPF1 GMPPB NME3 EXOSC6 TMEM141 CCT3 SRA1 TEDC1 WDR5 PSMA7 MTHFD1 ZNF771 RPA1 GINS3 FLAD1 FBXW9 ABCE1 MRPL35 SQLE RPA3 RTN3 MAIP1 FARSA GAK GPATCH3 HSPA4L MRS2 ATP6V0E2 DGKQ SARS2 HOXA7 TMEM218 FH SMUG1 RHBDD3 TIMM13 LAGE3 LSM3 MANBAL KBTBD6 ELP5 RFC3 U2AF2 ARMC1 HSPA8 PSMF1 MRPS18A PGAM5 C8orf33 ASH2L MRPL37 BAP1 ATP5PF CNOT9 UNC93B1 HDDC3 TNPO2 GPATCH4 HAUS2 MPC1 PRDX3 POP4 COX7B MOK EXOSC3 AP1AR PSMB6 PADI3 NPLOC4 NOL11 CIAO1 MYBL2 GNA11 GTF3C5 CDCA8 NDUFS3 RPS6KA1 THRAP3 STOML2 CLU MDH2 POLE4 TMEM147 KIF23 RBM12B TPRG1L HSPBP1 BAD COPS9 PTRH1 MRM3 NIP7 MCM3 NALF2 IDH3A SKP2 LAS1L ECHS1 PTCD1 COMMD7 RNASEH2C PCNA TUFM NDUFB8 CYSRT1 COG8 NCAPH2 LRRC59 COMMD4 TRIM14 TRAP1 NDUFB10 FANCG PPP1R7 POLQ TARDBP TMT1A HMGB3 SNRPB MRPL4 ANAPC15 SSB KARS1 MCM5 RANBP3 NUP98 LDHB TGFBRAP1 NR6A1 PCCB HELLS TBC1D7 CTNS GNA12 NOP58 CACYBP RRS1 MTA2 NUDC SRSF7 HGH1 SLC33A2 SLC19A1 CNPY2 NHERF1 SSNA1 ATP5F1D ANXA9 ATP5MC1 MKI67 DHX8 TRMU MPP2 NDUFS6 EDF1 MRPL27 YWHAB IKBKE TFDP1 COMMD9 EXOSC4 STIP1 ZNF326 TAF9B
